Paper: PMC7510079
Source: Rummagene, which extracts columns of genes from supplementary tables. Genes are given as human symbols even where the study used another organism, and not in the table's order.

Column: 12881_2020_Article_1116.nxml--Gene; 12881_2020_1116_MOESM2_ESM.docx-0-Gene
Caption: these the 30 children having congenital ocular anomalies, genetic analysis was carried out in **2**  The result summary of genetic analysis showing gene mutationZFHX4GJA8_Cx50FGFR2STRA6CRYBA4OTX2ABCB6
Genes (6): ABCB6, CRYBA4, FGFR2, OTX2, STRA6, ZFHX4
